Paper: PMC9595208
Gene lists read by software from the paper's tables and supplementary files (Rummagene). Names were converted to human gene symbols, whatever the organism studied; row order is not kept.

Column: LSA-2022-01514_TableS1.xlsx-Human-zebrafish_orthologues_ER-Human_gene_stable_ID; LSA-2022-01514_TableS1.xlsx-Human-zebrafish_orthologues_ER-Human_gene_name
Genes (376): CCDC47, ELOVL5, TPTE2, ITFG2, CYP51A1, RPL10L, RRBP1, STC2, ARHGAP5, STIM1, RPL4, VAPA, MANF, PRKCD, CES3, RPS11, TMCO1, RPS7, ORMDL2, PNPLA6, SERP1, REEP6, RPS27, RPS24, TMEM259, PEMT, PPIB, SEC61B, RPS17, RPL24, ST8SIA6, PKD2, PTPRN, P3H4, RPL26L1, RPS13, TECR, TMEM18, RPL13, ADAM9, SEC16B, DDOST, RPL36AL, P4HA2, OMD, GPHRA, CLGN, LAMA3, HSD3B1, LOXL1, SGPL1, ATL2, COL10A1, PAPPA2, PTDSS1, MIA2, COL11A1, TPTE, ALG1, VMP1, RNF5, SOCS2, HSP90B1, ALG12, RPL35, WLS, RPL10, TMCO4, BTG4, COQ10A, HM13, ATL3, TRAPPC6B, SMPD3, FKBP8, RPS16, ALG10, ALG6, GANAB, G6PC3, TSN, ELOVL1, RPS26, RAB1B, RPL5, PRSS1, REEP5, ZFYVE1, DNAJB9, MOSPD2, EI24, TRAK1, FNDC3B, CALU, SREBF2, SLC35B1, RPS14, EDEM1, DIP2B, CDS2, DNAJB12, EPHB1, FGA, AKR1C3, NECAP2, TXNDC5, OGN, BGN, MSH5, LCTL, RPS3, PREX2, MMP19, ASTE1, ITGB1, PMEL, PTGS2, TMEM230, UCKL1, FDFT1, CYB5D2, PMFBP1, SARAF, DNAJC1, IGFBP2, PDE3B, PGGT1B, LPCAT2, BNIP1, PRKCSH, CHRNB4, RPL23A, IKBIP, SYVN1, TMEM97, CISD2, FAU, ERLIN2, RPLP0, VKORC1, TM7SF2, POGLUT1, ALKBH1, MOGS, PTGIS, EBPL, RSAD2, CLPTM1L, TLR6, ZC3H12B, RPS6, SCD, RPL34, LRAT, TOR1AIP2, FAM234B, PTPN5, SEC62, CYTL1, CHKA, RPL28, COL1A1, ERLIN1, RPL30, TP53I11, RCN1, RPL7, CES1, COL15A1, DLGAP3, UFL1, RTBDN, WDR83OS, RHAG, GCG, NOTUM, LNPK, RPS25, PTPN1, TMEM185A, AKR1C2, CPVL, KTN1, DBH, HSD17B2, MGST1, ANKRD16, RPS8, XYLT1, RPL38, UTP15, CAST, TTC39B, CERS2, TMEM14A, LAMC1, VRK2, RPL18, TMEM205, PDIA6, RPN2, PCNX2, RTN1, POU2F1, PRSS2, NOMO1, PDIA4, RPS2, PGRMC1, ORMDL3, SEC61A1, TMEM45A, EIF2S2, CYB5B, VAPB, PLSCR2, CLUL1, VTN, RPS5, RPN1, LCLAT1, PID1, STMN2, MGRN1, NCEH1, VIP, COMT, MARCHF2, INF2, SCARA3, ARL6IP1, POFUT3, GDAP2, GNPTG, VKORC1L1, PRR11, COL1A2, CCR10, DIAPH2, GGNBP2, C11orf58, GPHRB, HSD3B2, GPANK1, SERPINH1, LCN2, STBD1, DNAJB11, PRDX4, SLMAP, BAZ1A, FBLN1, FZD8, MERTK, MARCHF6, SSR1, PTGES, PRSS3, RPL36, MPDU1, PRAF2, C22orf39, RHBDD1, SLC39A7, BCAP31, CACNA1A, OS9, ITPR2, AGR2, CREB3L2, FAF2, NINJ2, RPL9, RPL14, ISOC1, DERL1, EDEM3, CYB5R3, RPS21, SLC27A3, TMX1, UBA52, MESD, CYFIP2, PDIA3, ORMDL1, GIMAP1-GIMAP5, ESYT1, PLD3, ABCA9, DGAT1, ALG1L2, TMEM214, ANKLE2, GRAMD1B, RTN3, RPL8, RPL26, CSGALNACT2, KCNQ2, LTC4S, STT3B, UCN, MATN3, RPS3A, ZMYM2, LRPAP1, PREB, LARP1, AKR1C4, STARD3, ARL6IP5, SPTLC1, MARCKS, DHCR7, P4HA1, RPLP1, CLN6, ZDHHC9, AMFR, P4HB, SSR4, GPAA1, C2orf76, TMCC3, SOAT1, YIPF5, CLTRN, AKR1C1, NSDHL, CFB, RASGRF2, ZNF804A, FGG, FGFR3, EBP, MFAP4, ALG9, SEC63, RPL10A, PTN, NKIRAS1, ALG10B, SC5D, PAH, RTN4, GDAP1L1, RPS23, FGB, ZW10, RPS15, SERP2, KDELR3, RCN2, UBXN8, RPL17, ELAPOR2, SLC39A9, RPL29, AVL9, LOX, PIGV, RPL21, HACE1, CANX, HACD3, IER3IP1, PFKM, SLC39A14, FKBP7, COL6A3, ASPH, PLCD4, ADAMTS9, DYNC1I2, TAP1
